Paper: PMC6187981
Gene lists read by software from the paper's tables and supplementary files (Rummagene). Names were converted to human gene symbols, whatever the organism studied; row order is not kept.

Column: fphar-09-01030.nxml--Gene_symbol
Caption: Table **3**  Correlation of mRNA expression of genes identified by COMPARE analysis with log10IC50 values of bromocriptine for 60 NCI tumor cell linesaEEF1B2RPL9RPS24RPS3ARANRPL34RPS21RPS27ANACARPS15ARPSAFANCAPPIHRBMXPTMARPL6MYCBPUQCRBRPL23AAL050265CXCR2DBHPHYHIPST5DYNC1LI2PTTG1IPTMEM109CD81FKBP9DIP2CPLEKHG3OBSL1IGF2RFAM214BEIF4G1TMEM184BCNN3PTPN1SASH1PRKACA
Genes (39): ATOSB RPL23A DIP2C PTMA DBH FKBP9 RAN PRKACA EEF1B2 PTPN1 NACA PTTG1IP DYNC1LI2 DENND2B RPL34 RPS24 TMEM184B EIF4G1 RPS15A IGF2R RPS21 RPL9 RPL6 CNN3 OBSL1 RPS3A RPSA RPS27A PHYHIP FANCA PPIH UQCRB MYCBP PLEKHG3 CXCR2 CD81 SASH1 TMEM109 RBMX
